Paper: PMC12038915
Source: Rummagene, which extracts columns of genes from supplementary tables. Genes are given as human symbols even where the study used another organism, and not in the table's order.

Column: jciinsight-10-186812-s008.pdf-2-Unnamed_0
Genes (18): ADAMTS18, CD44, CNTNAP1, GCKR, HAPLN1, HIF3A, HSD17B2, IGFBP3, ITPR2, LYVE1, MLLT11, NPR1, RNF182, SULF2, TFPI2, TNFSF18, TNFSF4, VCAM1

Column: jciinsight-10-186812-s010.xlsx-Figure_2-Relative_mRNA_expression_level_Figure_2D
Genes (10): CD44, CDH11, COL3A1, CXCL8, FOXF1, IGFBP3, IL1A, SFRP1, SULF1, TNFSF18
